Paper: PMC9792503
Source: Rummagene, which extracts columns of genes from supplementary tables. Genes are given as human symbols even where the study used another organism, and not in the table's order.

Column: fonc-12-985457.nxml--Downstream_targets
Caption: Different study groups have assessed impact of miR-20b dysregulation in non-malignant conditions ( **Table 3**)  Summary of the role of miR-20b in non-malignant diseasesAPPRhoCVEGFABAMBI, TGF βR2, TCF7L2, PTEN, CDKN1A, BMPR2, ZBTB4Wnt9bSTAT3, AKTIP, CYBRD1, TBC1D2, RNH1, GINM1, CFL2ATG7HIF-1αTXNIPULK1NLRP3rorgt, stat3, and vegfa
Genes (6): ULK1, TXNIP, APP, ATG7, VEGFA, NLRP3
